Paper: PMC9649442
Gene lists read by software from the paper's tables and supplementary files (Rummagene). Names were converted to human gene symbols, whatever the organism studied; row order is not kept.

Column: 41588_2022_1211_MOESM8_ESM.xlsx-fig4c-gene
Genes (22): BCL2, BCL6, BIRC3, BMPR1A, BTG2, CCND1, CIITA, CXCR4, EPHA7, EPS15, EZR, IGLL5, IKZF3, IRF4, KAT7, LPP, NOTCH1, POU2AF1, RHOH, SGK1, TCL1A, TP53

Column: 41588_2022_1211_MOESM8_ESM.xlsx-fig4d-gene
Genes (53): ADAM10, APPL1, ARRDC2, ATAD1, ATP6V0A1, BACH2, BLK, C1orf116, CD83, CLPX, CLVS2, CROCC, DAND5, DGKA, DNAJC16, DTX1, EDEM1, ETS1, FANK1, FBXO10, GATA6, GOLGA8M, IFT38, IL4R, IRAG2, IRF8, ITGAE, KLHL6, LTB, MEI4, MRPS18B, MYO1E, NCOA3, NFKBIZ, NOL9, NTRK2, NUDT2, NWD1, OR2T7, PKIG, PLEKHA2, PLEKHG1, RFTN1, RICTOR, RNF144B, RPL37, SLITRK1, TMEM132B, TSPOAP1, UNC5D, WDR97, ZCCHC7, ZFP36L1

Column: 41588_2022_1211_MOESM19_ESM.xlsx-EDfig9c-col1
Genes (6): BAG6, C6orf47, CLIC1, GPANK1, MSH5, PRB3

Column: 41588_2022_1211_MOESM16_ESM.xlsx-EDfig5a_part1-gene
Genes (47): ADAM10, ATAD1, ATP6V0A1, BCL2, BLK, BMPR1A, BTG2, C1orf116, CLPX, CROCC, CTLA4, CXCR4, DGKA, DNAJC16, DPYD, DTX1, EIF4ENIF1, EIF5, EPS15, FANK1, GATA6, GOLGA8M, IGLL5, IKZF3, IRAG2, IRF2, ITGAE, KAT7, MYO1E, NAGK, NCOA3, NOL9, OR2T7, PKIG, PLEKHA2, RHOH, RICTOR, RPL37, SLITRK1, TCL1A, TMEM132B, TP53, TSPOAP1, UNC5D, WDR97, XKR6, ZFP36L1

Column: 41588_2022_1211_MOESM16_ESM.xlsx-EDfig5a_part2-gene
Genes (39): APPL1, ARRDC2, BACH2, BCL6, BIRC3, CCND1, CD83, CDT1, CIITA, CLVS2, DAND5, EDEM1, EPHA7, ETS1, EZR, FBXO10, IFT38, IL4R, IRF4, IRF8, KLHL6, LPP, LTB, MEI4, MRPS18B, NFKBIZ, NOTCH1, NTRK2, NUDT2, NWD1, PAX5, PLEKHG1, POU2AF1, RFTN1, RNF144B, S1PR2, SGK1, UST, ZCCHC7

Column: 41588_2022_1211_MOESM16_ESM.xlsx-EDfig5c-kat_label
Genes (27): ADAM10, BACH2, BCL2, BMPR1A, CDT1, CLPX, CLVS2, DAND5, DTX1, EIF5, EPHA7, GATA6, IFT38, IGLL5, KAT7, MEI4, NBPF19, NFKBIZ, NOTCH1, NTRK2, OR2T7, RPL37, SLITRK1, TMEM132B, TP53, UNC5D, WDR97

Column: 41588_2022_1211_MOESM15_ESM.xlsx-EDfig4a-GENE2; 41588_2022_1211_MOESM15_ESM.xlsx-EDfig4a-GENE; 41588_2022_1211_MOESM4_ESM.xlsx-Table_S13-Unnamed_5; 41588_2022_1211_MOESM6_ESM.xlsx-fig2d-Unnamed_0; 41588_2022_1211_MOESM6_ESM.xlsx-fig2d-Unnamed_6
Caption: in clinical trials to a median depth of 109× and 36×, respectively (Supplementary Tables **1–**)  Supplementary Tables
Genes (40): ARID1A, ASXL1, ATM, BCOR, BIRC3, BIRC6, BRAF, BTG2, CCND2, CHD2, DBR1, DDX3X, EWSR1, FAM50A, FBXW7, FIP1L1, HSPA8, IGLL5, IRF2BP2, KRAS, LUC7L2, MGA, MYD88, NCBP2, NFKBIE, NOTCH1, PCM1, POT1, PTPN11, RFX7, RPS15, SAMHD1, SETD2, SF3B1, SPEN, TP53, TRAF3, XPO1, ZMYM3, ZNF292

Column: 41588_2022_1211_MOESM15_ESM.xlsx-EDfig4c-GENE2; 41588_2022_1211_MOESM17_ESM.xlsx-EDfig6c-GENE2
Genes (85): ARID1A, ASXL1, ATAD1, ATM, BACH2, BCL6, BCOR, BIRC3, BIRC6, BLK, BRAF, BRCC3, BTG2, CCND1, CCND2, CD83, CDT1, CHD2, CROCC, CXCR4, DBR1, DDX3X, DGKA, DTX1, EDEM1, ETS1, EWSR1, EZR, FAM50A, FANK1, FBXO10, FBXW7, FIP1L1, HSPA8, IGLL5, IKZF3, IL4R, IRAG2, IRF2BP2, IRF8, ITGAE, KLHL6, KRAS, LPP, LTB, LUC7L2, MGA, MRPS18B, MYD88, MYO1E, NCBP1, NCBP2, NFKBIE, NOL9, NOTCH1, PAX5, PCM1, PKIG, PLEKHA2, PLEKHG1, POT1, POU2AF1, PTPN11, RFTN1, RFX7, RHOH, RICTOR, RNF144B, RPS15, S1PR2, SAMHD1, SETD2, SF3B1, SPEN, ST6GAL1, TCL1A, TP53, TRAF3, TSPOAP1, XKR6, XPO1, ZFP36L1, ZFPM1, ZMYM3, ZNF292

Column: 41588_2022_1211_MOESM15_ESM.xlsx-EDfig4d-gene
Genes (43): ARID1A, ATM, BIRC3, BIRC6, BRAF, BTG2, CCDC30, CCND2, CYP11B1, DBR1, DLC1, EGR2, EWSR1, FBXW7, FIP1L1, FUBP1, HSPA8, IGLL5, IKZF3, IRF2BP2, IRF4, KRAS, LUC7L2, MGA, MYD88, NCBP1, NCBP2, NFKBIE, NOTCH1, PCM1, POT1, PTPN11, RFX7, RPS15, RPSA, SETD2, SF3B1, SMCHD1, SPEN, TP53, TRAF3, XPO1, ZNF292

Column: 41588_2022_1211_MOESM15_ESM.xlsx-EDfig4e-GENE
Genes (35): ARID1A, ATM, BCOR, BIRC3, BIRC6, BRAF, BRCC3, CCND2, CHD2, DDX3X, EGR2, FBXW7, FMC1-LUC7L2, FUBP1, IGLL5, IKZF3, IRF4, KRAS, MED12, MGA, MYD88, NOTCH1, NXF1, POT1, PTPN11, RPS15, SAMHD1, SETD2, SF3B1, SNX18, SPEN, TP53, XPO1, ZMYM3, ZNF292

Column: 41588_2022_1211_MOESM15_ESM.xlsx-EDfig4f-SYMBOL
Genes (19): ATM, BIRC3, BRAF, BRCC3, CHD2, DDX3X, FBXW7, IGLL5, KRAS, MED12, NOTCH1, NXF1, POT1, PTPN11, RPS15, SAMHD1, SF3B1, SNX18, XPO1

Column: 41588_2022_1211_MOESM7_ESM.xlsx-fig3b_f_i_left_panel-GENE
Genes (59): ARID1A, ASXL1, ATM, BCOR, BIRC3, BIRC6, BRAF, BRCC3, BRD7, BTG2, CCDC30, CCND2, CHD2, CREBBP, CYP11B1, DBR1, DDX3X, DLC1, EGR2, EWSR1, FAM50A, FBXW7, FIP1L1, FMC1-LUC7L2, FUBP1, HSPA8, IGLL5, IKZF3, IRF2BP2, IRF4, KRAS, LUC7L2, MED12, MGA, MYD88, NCBP1, NCBP2, NFKBIE, NOTCH1, NXF1, PCM1, POT1, PTPN11, RFX7, RPS15, RPSA, SAMHD1, SETD2, SF3B1, SMCHD1, SNX18, SPEN, TP53, TRAF3, XPO1, ZC3H18, ZFPM1, ZMYM3, ZNF292

Column: 41588_2022_1211_MOESM7_ESM.xlsx-Fig3b_f_i_rightpanel-SYMBOL
Genes (36): ASXL1, ATM, BIRC3, BRAF, BRCC3, BTG2, CHD2, CREBBP, CYP11B1, DBR1, DDX3X, DLC1, EGR2, FBXW7, IGLL5, IRF2BP2, KRAS, MED12, MGA, NFKBIE, NOTCH1, NXF1, POT1, PTPN11, RFX7, RPS15, SAMHD1, SETD2, SF3B1, SMCHD1, SNX18, TP53, TRAF3, XPO1, ZMYM3, ZNF292

Column: 41588_2022_1211_MOESM5_ESM.xlsx-fig1b-gene; 41588_2022_1211_MOESM4_ESM.xlsx-Table_S5-Table_S5_58_candidate_driver_genes_identified_in_the_cohort; 41588_2022_1211_MOESM4_ESM.xlsx-Table_S12-Unnamed_10; 41588_2022_1211_MOESM4_ESM.xlsx-Table_S12-Unnamed_11; 41588_2022_1211_MOESM4_ESM.xlsx-Table_S12-Unnamed_30; and 7 more
Caption: in clinical trials to a median depth of 109× and 36×, respectively (Supplementary Tables **1–**)  Supplementary Tables
Genes (58): ARID1A, ASXL1, ATM, BCOR, BIRC3, BIRC6, BRAF, BRCC3, BRD7, BTG2, CCDC30, CCND2, CHD2, CREBBP, CYP11B1, DBR1, DDX3X, DLC1, EGR2, EWSR1, FAM50A, FBXW7, FIP1L1, FUBP1, HSPA8, IGLL5, IKZF3, IRF2BP2, IRF4, KRAS, LUC7L2, MED12, MGA, MYD88, NCBP1, NCBP2, NFKBIE, NOTCH1, NXF1, PCM1, POT1, PTPN11, RFX7, RPS15, RPSA, SAMHD1, SETD2, SF3B1, SMCHD1, SNX18, SPEN, TP53, TRAF3, XPO1, ZC3H18, ZFPM1, ZMYM3, ZNF292

Column: 41588_2022_1211_MOESM5_ESM.xlsx-fig1c-Gene
Genes (16): ATM, CHD2, CHD7, FBXW7, IRF2BP2, IRF4, LUC7L2, MGA, NSD2, POT1, SAMHD1, SETD2, SMCHD1, TP53, XPO1, ZNF292

Column: 41588_2022_1211_MOESM5_ESM.xlsx-fig1d-hotspotgene
Genes (11): ARID1A, ARID1B, ATM, FBXW7, IRF4, MGA, POT1, SAMHD1, SETD2, TP53, XPO1

Column: 41588_2022_1211_MOESM5_ESM.xlsx-fig1d-gene; 41588_2022_1211_MOESM5_ESM.xlsx-fig1d-gene_1; 41588_2022_1211_MOESM5_ESM.xlsx-fig1d-annotation2; 41588_2022_1211_MOESM4_ESM.xlsx-Table_S9-Unnamed_7
Caption: in clinical trials to a median depth of 109× and 36×, respectively (Supplementary Tables **1–**)  Supplementary Tables
Genes (84): ABCC6, ABCF2, ADNP, AFAP1, ARHGEF15, ARID1B, ATM, ATP11B, BCL2L11, CATSPERB, CCDC88C, CHD2, CHD7, CHRFAM7A, CHRNA7, CNTN4, CPZ, CYP17A1, DLC1, DNAH2, DOCK10, ECE2, EIF2AK4, ELN, EPB41L3, FBXW7, FOXQ1, GTF2IRD1, IGF2BP2, IRF2BP2, IRF4, JAKMIP1, KCNG1, KCNJ12, KIAA0232, KLHL24, KLHL6, L3MBTL4, LTBP2, LUC7L2, MAP2K3, MGA, MIDEAS, MOCS3, MYOM1, NAALADL2, NBEAL2, NCF1, NHSL1, NLGN1, NPAT, NSD2, PAPLN, PCM1, PIEZO1, PLA2G4E, POT1, PPP2R2C, PRKCI, PSG3, PSG6, QRSL1, RGS6, SAMHD1, SANBR, SENP2, SERPINB13, SETD2, SIPA1L1, SLC7A14, SMCHD1, SPACA1, SPTBN5, SRP9, TNIK, TP53, TRIP11, VPS18, WFS1, XPO1, YLPM1, ZC3H18, ZFPM1, ZNF292

Column: 41588_2022_1211_MOESM4_ESM.xlsx-Table_S6-Unnamed_9
Caption: in clinical trials to a median depth of 109× and 36×, respectively (Supplementary Tables **1–**)  Supplementary Tables
Genes (9): BCL2, FBXW7, IRF4, MGA, POT1, SAMHD1, SETD2, TP53, XPO1

Column: 41588_2022_1211_MOESM4_ESM.xlsx-Table_S8-Unnamed_6
Caption: in clinical trials to a median depth of 109× and 36×, respectively (Supplementary Tables **1–**)  Supplementary Tables
Genes (13): CHD2, FBXW7, IRF2BP2, IRF4, LUC7L2, MGA, POT1, SAMHD1, SETD2, SMCHD1, TP53, XPO1, ZNF292

Column: 41588_2022_1211_MOESM4_ESM.xlsx-Table_S11-Unnamed_4
Caption: in clinical trials to a median depth of 109× and 36×, respectively (Supplementary Tables **1–**)  Supplementary Tables
Genes (238): ADCY2, AFG2B, ALCAM, ALDH3A1, ALOX15, ANK1, ANKRD12, ANKRD30BL, ANTXR1, APTX, ARFIP1, ARHGAP25, ARHGEF26, ARMCX4, ASRGL1, ATP1B3, ATP8A2, ATRX, ATXN2, BCL11A, BLM, BORCS5, BTAF1, C11orf65, C13orf42, CAB39L, CADM1, CAPSL, CCDC102B, CDADC1, CDC6, CDK14, CHMP5, CLSTN2, CNTN5, CNTNAP5, COG6, COL8A1, COMMD10, CPEB3, CPNE4, CSPG4, CTDSPL2, CUL5, CYFIP1, DAB2IP, DAGLA, DCDC2, DCLK1, DDX3X, DLC1, DLG2, DNAJA1, DNAJC17, DOCK10, DPH6, DPPA2, DSCAM, DSCAML1, DUSP15, EBPL, ECPAS, EDA2R, EFCAB10, ELF1, ELMOD1, EMC7, ENOX1, EPN2, ERICH6, ERICH6B, EXOC6, FAM124A, FAM168A, FAM184B, FBXW7, FLI1, FMN1, FNDC3A, FOXO1, FRMPD4, FSIP1, FZD3, G3BP2, GAB2, GMDS, GPATCH2, GPC5, GRIA4, GRIN2A, GRM5, HCN1, HEATR5A, HECW1, HMGCL, HPSE2, HTR2A, HYDIN, IFT172, IFT38, IL7R, IQCJ-SCHIP1, ITGAE, JARID2, JMJD6, JPT1, KATNAL1, KCMF1, KCNC3, KLHL3, KMT2C, KPNA3, LAMA4, LATS2, LCP1, LDB3, LEPR, LOC102724197, LRCH1, LRP5, LRRC63, LRRTM4, LYZL1, MAOB, MARCHF3, ME2, MED4, MGA, MMP8, MRPS22, MUC12, MYLK, NAALADL2, NCOA4, NEDD4L, NFKB2, NFKBIA, NLGN1, NLK, NRP2, NUP88, NWD2, ODAD2, OTX2, PAN3, PATL1, PCYT1A, PDCL3, PDGFD, PDPR, PHF12, PHLDB1, PID1, PIGZ, PKN2, PLCB4, PLCL1, PLSCR1, POM121, PPP6R3, PRKG1, PSD3, PTK2B, RABEP1, RAD51B, RAD54L2, RALYL, RAP1GAP2, RAP1GDS1, RB1, RGS6, RIPK1, RNASEH2B, RNF214, RSF1, RTF1, RUBCNL, RUNX1, RYR2, RYR3, SCAI, SCD5, SCEL, SECISBP2, SEMA4A, SEMA4D, SEMA6D, SERTAD2, SERTM1, SETBP1, SETDB2, SHQ1, SLC10A7, SLC22A6, SLC26A9, SLC43A2, SMG6, SNAP91, SNX29, SORCS1, SPINK4, SPOCK1, ST6GALNAC5, STAG3, STXBP4, STXBP5, SUCLA2, SUPT3H, TARBP1, TBC1D5, TBCD, TEX11, TMED7, TMEM255A, TMTC2, TNPO3, TOX, TPX2, TRPM7, TSC22D1, TTC17, TTC29, TTC33, TTLL9, UBE2E1, UBL3, UGDH, UVRAG, VWA8, WRAP53, ZC3HAV1, ZCCHC7, ZFP36L1, ZNF638, ZNF808, ZNF92, ZNRF1, ZZEF1

Column: 41588_2022_1211_MOESM4_ESM.xlsx-Table_S11-Unnamed_5
Caption: in clinical trials to a median depth of 109× and 36×, respectively (Supplementary Tables **1–**)  Supplementary Tables
Genes (237): ABLIM1, ADAM10, ADAM18, ADCY2, ADRA2A, AFG2B, AKAP13, ALCAM, ALPK2, ANK1, ANKRD12, ANTXR1, AP4E1, ARHGEF26, ARID4B, ASAH2B, ATP1B3, ATRX, ATXN1, BCL11B, C11orf65, C13orf42, C2orf80, C8orf34, CAB39L, CACNA1D, CCDC102B, CCDC70, CDADC1, CDH12, CDK14, CES1, CHMP5, CLYBL, COL17A1, CPD, CPNE4, CYFIP1, CYP19A1, DAB2IP, DCAF1, DDX3X, DHX36, DLC1, DLG2, DNER, DSCAM, DSCAML1, DUSP12, EBPL, ECPAS, EDA2R, EGLN3, ELK3, ENOX1, ENTPD4, ERICH6B, EXOC6, EXTL3, FAM124A, FCAMR, FLI1, FLT3, FMN1, FMN2, FNDC3A, FOXO1, FSIP1, FSTL5, GATM, GIMAP4, GKN2, GLDC, GMDS, GML, GPATCH8, GPC5, GUCY1A2, HCN1, HEATR5A, HEATR5B, HECW1, HIPK2, HMCN1, HMGCL, HPSE2, HTR2A, HTR3B, IFT172, IGLL5, IL1RAP, INCA1, INTS6, JMJD6, JPT1, KCMF1, KCNC3, KIRREL3, KLHL8, KMT2C, KPNA3, LATS2, LRCH1, LRRC1, LRRC63, LRRIQ4, LRRTM4, MAN1A1, MANBAL, MAOB, MAP2K4, MCMBP, MED4, MGA, MMP12, MRPL48, MUC12, MYC, MYLK, MYO18A, MYO9A, NAB1, NBEA, NBEAL2, NCAM1, NCAPG, NEDD4L, NIT2, NLK, NOX3, NRP2, NT5C2, NTRK3, NUFIP2, NWD2, ODAD2, OPCML, OR3A2, OR8G3, PAX2, PDGFD, PEMT, PHF11, PHLDB1, PIGZ, PKD2L1, PKNOX2, PLSCR1, PNMA6F, POGLUT3, POM121, PPP1R3A, PPP2R3A, PPP6R3, PRKG1, PUM1, RAB11FIP4, RAD51B, RAD54L2, RALYL, RAPGEF2, RBM44, RFLNA, RHCE, RHOT1, RNASEH2B, RNF214, RPL37A, RPS25, RPS6KA2, RTF1, RTKN2, RTN4R, RUBCNL, RUNX1, RYR2, RYR3, SCAI, SCARF1, SCEL, SCN3B, SCPEP1, SECISBP2, SEMA4D, SEMA5A, SERTAD2, SETD2, SHQ1, SLC15A1, SLC25A12, SLC25A26, SLC35F1, SLC37A3, SLC6A19, SLC9A3, SMYD3, SNX29, SNX9, SORCS1, SP110, SPG7, SPMIP2, SPOCK1, SPRYD7, ST6GALNAC5, STARD8, STX8, TBC1D5, TBC1D9, TCF7L1, TECTB, TEX11, TFAP2A, TLK2, TMEM131L, TMEM154, TMTC4, TOM1L2, TOX, TP53, TRPM7, TTC33, TTLL11, TTLL9, UBE2E1, UBL3, UBTFL1, USO1, VWA8, WDFY2, WDR49, XNDC1N, YPEL1, ZBBX, ZCCHC7, ZNF600, ZNRF1

Column: 41588_2022_1211_MOESM4_ESM.xlsx-Table_S17-Unnamed_7
Caption: in clinical trials to a median depth of 109× and 36×, respectively (Supplementary Tables **1–**)  Supplementary Tables
Genes (89): ADAM10, APPL1, ARRDC2, ATAD1, ATP6V0A1, BACH2, BCL2, BCL6, BIRC3, BLK, BMPR1A, BTG2, C1orf116, CCND1, CD83, CDT1, CIITA, CLPX, CLVS2, CROCC, CTLA4, CXCR4, DAND5, DGKA, DNAJC16, DPYD, DTX1, EDEM1, EIF4ENIF1, EIF5, EPHA7, EPS15, ETS1, EZR, FANK1, FBXO10, GATA6, GOLGA8M, GRHPR, IFT38, IGLL5, IKZF3, IL4R, IRAG2, IRF2, IRF4, IRF8, ITGAE, KAT7, KLHL6, LPP, LTB, MEI4, MRPS18B, MYO1E, NAGK, NCOA3, NFKBIZ, NOL9, NOTCH1, NTRK2, NUDT2, NWD1, OR2T7, PAX5, PKIG, PLEKHA2, PLEKHG1, POU2AF1, RFTN1, RHOH, RICTOR, RNF144B, RPL37, S1PR2, SGK1, SLITRK1, SLITRK5, ST6GAL1, TCL1A, TMEM132B, TP53, TSPOAP1, UNC5D, UST, WDR97, XKR6, ZCCHC7, ZFP36L1

Column: 41588_2022_1211_MOESM4_ESM.xlsx-Table_S17-Unnamed_8
Caption: in clinical trials to a median depth of 109× and 36×, respectively (Supplementary Tables **1–**)  Supplementary Tables
Genes (86): ADAM10, APPL1, ARRDC2, ATAD1, ATP6V0A1, BACH2, BCL2, BCL6, BIRC3, BLK, BMPR1A, BTG2, C1orf116, CCND1, CD83, CDT1, CIITA, CLPX, CLVS2, CROCC, CTLA4, CXCR4, DAND5, DGKA, DNAJC16, DPYD, DTX1, EDEM1, EIF4ENIF1, EIF5, EPHA7, EPS15, ETS1, EZR, FANK1, FBXO10, GATA6, GOLGA8M, IFT38, IGLL5, IKZF3, IL4R, IRAG2, IRF2, IRF4, IRF8, ITGAE, KAT7, KLHL6, LPP, LTB, MEI4, MRPS18B, MYO1E, NAGK, NCOA3, NFKBIZ, NOL9, NOTCH1, NTRK2, NUDT2, NWD1, OR2T7, PAX5, PKIG, PLEKHA2, PLEKHG1, POU2AF1, RFTN1, RHOH, RICTOR, RNF144B, RPL37, S1PR2, SGK1, SLITRK1, TCL1A, TMEM132B, TP53, TSPOAP1, UNC5D, UST, WDR97, XKR6, ZCCHC7, ZFP36L1

Column: 41588_2022_1211_MOESM4_ESM.xlsx-Table_S17-Unnamed_35
Caption: in clinical trials to a median depth of 109× and 36×, respectively (Supplementary Tables **1–**)  Supplementary Tables
Genes (20): BCL2, BCL6, BIRC3, BMPR1A, CCND1, CIITA, CXCR4, EPHA7, EPS15, EZR, IRF4, KAT7, LPP, NOTCH1, PAX5, POU2AF1, RHOH, SGK1, TCL1A, TP53
